Source: Rummagene, which extracts columns of genes from supplementary tables. Genes are given as human symbols even where the study used another organism, and not in the table's order.

Genes (25): PPT1, PPT2, ZDHHC1, ZDHHC11, ZDHHC12, ZDHHC13, ZDHHC14, ZDHHC15, ZDHHC16, ZDHHC17, ZDHHC18, ZDHHC19, ZDHHC2, ZDHHC20, ZDHHC21, ZDHHC22, ZDHHC23, ZDHHC24, ZDHHC3, ZDHHC4, ZDHHC5, ZDHHC6, ZDHHC7, ZDHHC8, ZDHHC9
Column: 12672_2025_3369_MOESM3_ESM.xlsx-Table_S1-Table_S1_The_Palmitoylation_genes

Paper: PMC12334383
